Paper: PMC6485602
Gene lists read by software from the paper's tables and supplementary files (Rummagene). Names were converted to human gene symbols, whatever the organism studied; row order is not kept.

Column: v1.xml-Table_1-Code
Genes (6): ANP32A, CCT6A, HSPA2, HYOU1, JUP, SET
